Paper: PMC12275097
Gene lists read by software from the paper's tables and supplementary files (Rummagene). Names were converted to human gene symbols, whatever the organism studied; row order is not kept.

Column: pwaf002.nxml-Table_1-Target
Genes (6): CD19 CD22 CD33 ERBB2 TF TNFRSF8
